Gene lists read by software from the paper's tables and supplementary files (Rummagene). Names were converted to human gene symbols, whatever the organism studied; row order is not kept.

Genes (5): MSR1 ABCA1 ABCG1 IL6 CCL2
Column: 1476-511X-10-169.nxml--Unnamed_0
Caption: Blood pressure and heart rate were measured in 20 weeks old mice (8 Ldlr-/-and **1**)  Primers used for determinations of mRNAs concentrationIL-6IL-1βTNFαMCP-1ABCA1ABCG1SR-A18S

Paper: PMC3187733
